Gene lists read by software from the paper's tables and supplementary files (Rummagene). Names were converted to human gene symbols, whatever the organism studied; row order is not kept.

Genes (10): GPRC5C GPBAR1 AVPR2 AGTR1 SCTR ADGRG3 CXCR4 P2RY2 GRPR LGR4
Column: fphar-16-1645888.nxml-TABLE_2-GPCR_and_kidney

Paper: PMC12443785
